Gene lists read by software from the paper's tables and supplementary files (Rummagene). Names were converted to human gene symbols, whatever the organism studied; row order is not kept.

Genes (11): CDH5 CLDN5 CXCL10 CXCL2 GAPDH ICAM1 IL6 IL6R NAMPT SOCS3 VWF
Column: media-8.pdf-0-Primer_name

Paper: PMC10942387
